Source: Rummagene, which extracts columns of genes from supplementary tables. Genes are given as human symbols even where the study used another organism, and not in the table's order.

Genes (5): MMP2 GAPDH AKT1 IL6 ZC3H11A
Column: elife-91289-supp1.docx-0-Gene

Paper: PMC12387752
